Gene lists read by software from the paper's tables and supplementary files (Rummagene). Names were converted to human gene symbols, whatever the organism studied; row order is not kept.

Genes (8): BST2, CCNT1, FOXO1, HIVEP2, IFITM1, MX2, PRDM1, TRIM32
Column: hiv-15-115.nxml--mRNA_Target_Gene_Symbol
Caption: that act via these mechanisms. For the summary of this section, please refer to **Table 1**  Summary of miRNAs That Promote or Antagonize HIV LatencyTRIM32HIVEP2CCNT1KAT2B (PCAF)PRDM1 (BLIMP-1)Multiple targets with opposite functionsMX2IFITM1BST2 (Tetherin)FOXO1HIV RNA

Paper: PMC10024501
